Source: Rummagene, which extracts columns of genes from supplementary tables. Genes are given as human symbols even where the study used another organism, and not in the table's order.

Genes (7): CAT, UGT8, GAA, GGT1, TAT, SERPINA1, QPCT
Column: pgen.1007490.s023.xlsx-BPS-Ref_codon
Caption: an average of 95% of the 3D7 reference genome with 10 or more reads (**S1 Spreadsheet**)  Assembled mutation data from clone trees.Sheet 1: Indicates, for each sample, the percentage of the 3D7 reference genome that is covered by at least 5 or 10 reads. European Nucleotide Archive accession numbers are given for 85 3D7-derived genomes. Sheet 2: All Base Pair Subsitutions (BPS) identified, with a summary table of the type of substitutions. Sheet 3: All micro-indels identified, with summary tables per clone and per generation. Sheet 4: All Structural Variants identified, with summary tables per clone and per generation. Sheet 5: All Structural Variants within var genes, including the domain names where the recombination occurred, and the precise coordinates of the ‘Identity Block’ (sequence 100% identical between the two recombining var genes in which the cross-over must have occurred). Sheet 6: Mutation rate calculations.(XLSX)  Click here for additional data file

Genes (9): TBX1, AGT, MPG, CAT, ITGA2B, TGM2, GLYAT, FLVCR2, GAA
Column: pgen.1007490.s023.xlsx-BPS-Alt_codon

Paper: PMC6044543
